Source: Rummagene, which extracts columns of genes from supplementary tables. Genes are given as human symbols even where the study used another organism, and not in the table's order.

Genes (496): ATP13A4, PSMA2, TMEM134, ADIRF, GNB1, IARS1, MUC2, VAMP8, CNNM3, RPS8, PROM1, GNAI1, TOM1L1, GK5, ARF6, S100A11, GNAI3, PSMA3, SCARB1, PIP5K1A, PATE2, STEAP2, TOM1L2, MUC12, CFL2, CHMP4C, GGTLC1, MUC15, MUC5B, CTSD, SORT1, RPE, RUFY1, HVCN1, TRADD, SLC5A12, FCGBP, DERPC, ARCN1, MMS19, OPRK1, SCARB2, CHMP2B, WBP2, SRI, LIPI, SLC6A8, RPL29, LIFR, TNK2, SMIM24, SHISA4, SERINC5, SDCBP, PSMB2, NF2, NUP43, B2M, PDCD6, PSMA6, TBC1D10A, CAMK2D, C6orf132, APOD, BROX, IST1, ADCY2, SMPDL3B, SIL1, PSMB6, KLK2, SYT7, RPL4, WFDC8, ENTREP1, CDC42SE2, COLEC12, RPS2, PRKG2, SLC44A4, FRK, UBE2V1, DTWD2, ANXA4, VPS53, NKX3-1, RPL28, ITM2B, GP2, PELI1, CST3, SEMG2, RPL13A, HSPA2, COMMD5, SPAST, ALDH1A1, S100A8, FBXW11, PSMB8, NAA15, ADAM7, RALA, DBI, GGT1, TRPV6, GAA, SLC37A2, MVP, PATJ, UBL3, PALS1, HSH2D, GRB2, STX19, SNAP23, RIDA, VPS35L, RAB11FIP1, GNG4, CD55, MVB12B, FAH, TMBIM1, VPS36, INPP5A, PI4KA, CLU, GANAB, PLSCR1, SLC22A3, GPRC5B, CEACAM1, PGK2, ANO6, SLC52A3, CDC50B, SCPEP1, TMED7, AMOTL1, DMBT1, EEF1AKMT1, KRIT1, OLFM4, PDIA3, SLC12A2, PRKRA, RNF213, TLR2, SLC15A1, FBP2, RUVBL1, PLOD1, HEXB, PLSCR3, LITAF, PKP1, EFR3A, PIP, CD151, SCAMP4, PTGDS, HOMER2, P4HB, LAMTOR3, GCN1, RPL6, ZNF185, AIDA, ADAM9, RPS18, PLPP1, CERT1, ILDR1, PEBP4, YES1, ATP13A3, ACAT2, TTYH3, TRPM4, MYO1D, TMC4, ACACA, RPL10, ROR2, SIRPA, LARS1, RACK1, PYM1, PDCD6IP, PPIH, TOLLIP, ADAMTS1, SLC44A2, CLTC, LPL, RPS13, SYPL1, ADAM28, CHMP4A, ZG16B, RPL5, OR51E2, PATE1, STAMBP, SLC31A1, CLIC3, TSPAN9, SLC2A5, AP3D1, SLC6A11, STEAP1, MAL2, SNF8, DPP3, SNX33, IRF9, RPL13, A2M, UBA5, RPS27A, MYL9, PGAP6, ANXA11, CYBRD1, SEMA3C, CHMP3, MYOF, ELSPBP1, PSMA7, CALR, FLOT1, WWP2, ELP2, SDC1, RPLP0, RSPRY1, CD82, APOE, IPO4, EDDM3B, IL1R1, HAAO, RAC1, SLC39A2, DEFB118, ATRN, FBP1, HAGH, CPE, EIF4G2, CXADR, IPO9, PSCA, SI, RPS9, ORM1, ATP11B, RAD23B, TBK1, PAG1, PACSIN3, STXBP2, ANPEP, DNASE2, TMC5, VPS25, SH3RF1, UMAD1, NPNT, TSPAN1, CTDSP1, ATP1A1, MUC4, LAMC1, RPL36AL, ACYP2, GIPC1, GPC1, PSAP, SLPI, STYK1, BAIAP2, ATP12A, BRS3, KLK3, MT1F, SNX18, PRKAR2A, PRRT1B, RPL18, CRISP1, AP2M1, EEF1A1, COPA, GUCD1, STEAP4, KPNA6, GCA, PLA2G2A, FAM168A, ARPC5L, PEF1, NPR2, ELP1, OR51E1, RPLP2, C11orf52, PSMA5, RPS6, MUC6, PNKD, SERINC3, BAIAP2L1, RDX, RNF223, ITCH, TMPRSS2, GNG10, HYCC2, CPTP, STX3, CIB1, TOM1, SLC7A2, PSMA4, WWP1, FSTL1, ANXA7, DPP4, TBCA, VPS37A, BPGM, VPS37B, ATG4B, PRDX4, TNFSF10, MYO1C, C2orf72, PSMA1, CHMP4B, PLEKHB2, HSP90B1, NOSTRIN, RPL14, TMED9, RALB, LAMA5, RPL7A, AZGP1, CD63, RPL7, MGRN1, LAMTOR2, CCT3, NME3, SMPD1, STXBP1, SPINT3, ADGRG2, MME, SLC35F2, APOA1, ENTPD3, CLDN3, SLC11A2, RAB8B, ALPL, ABHD17C, NUTF2, VPS28, CD9, ATP8B2, ERGIC1, ENSA, CD2AP, APOA4, FLOT2, KIF3B, TIMP3, TBCE, TLNRD1, PTTG1IP, GNA15, SLC15A2, ARPC5, LYN, LPAR3, SPAG11B, RPL36, NEDD4, MT2A, GNAI2, PSMB1, EPS8L1, PARK7, TSPAN8, ATP8B1, ARL2, TSPAN6, FDPS, CTSB, CHMP1B, CLTA, GNB4, CD14, SEMG1, SHANK2, MEGF9, HGS, ADGRG1, RNASE4, SLC26A2, ALB, PICK1, TMSB4X, RAC2, VPS37D, NEK9, PLSCR4, GPM6B, KRAS, H4C1, PTK2B, VAMP3, UBE2N, ENTPD2, SMIM22, ACSL1, NT5E, FOLH1, BASP1, CYSTM1, NEDD4L, CST4, HSPA5, PLP1, ATP2C1, GPRC5C, C17orf75, OSBPL9, PSEN1, PTPRJ, PPIB, GOLGA7, GLIPR2, AP1G2, UBTD1, RPL18A, PDE9A, MVB12A, GNAQ, TLR5, GRTP1, TMEM238, SPTBN1, CYB5R3, VPS37C, DNPH1, LIN7C, HRAS, TIMP1, TSG101, LAMB2, PGC, NHERF2, CSNK1G1, RPL32, CAPS, GNA13, GNB2, CAPN7, RPS11, WASHC5, UBE2V2, HEXA, ARRDC1, ASS1, TGFBR3, RPS4X, EEF1G, SH3BP4, DAAM1, GNG12, PSMB3, UBAP1, EPS8, SLC7A4, KL, PDCD10, CACNA2D2, MITD1, RPL27A, CAPN5, FN1, SERPINA1
Column: MOL2-9999-0-s001.xlsx-Table_2_Ratios_SEC_vs_UC-Genes

Genes (37): FAM168A, SLPI, LIPI, ADAM7, OLFM4, CLU, PPIB, CRISP1, PGC, MUC6, SEMG1, LAMC1, LAMB2, TNFSF10, CST3, FN1, SEMA3C, LAMA5, PRDX4, MUC5B, PLOD1, RPL18A, TGFBR3, SMPD1, CST4, LPL, SEMG2, GANAB, ADAMTS1, DEFB118, HEXA, OR51E1, SCPEP1, PATE1, PIP, SPAG11B, MDK
Column: MOL2-9999-0-s001.xlsx-Table_4_RatiosUC-No_vs_PostFilt-Genes

Paper: PMC13688550
